Paper: PMC7733924
Source: Rummagene, which extracts columns of genes from supplementary tables. Genes are given as human symbols even where the study used another organism, and not in the table's order.

Column: Table_2.XLSX-Sheet1-Table_S2_Host_proteins_in_the_p7-cellular_protein_interaction_network_using_for_GO_and_KEGG_analysis
Caption: analyze the functions and mechanisms of host proteins in the p7-cellular protein interaction network (**Supplementary Table 2**)  Click here for additional data file
Genes (80): PIAS1, PSMA5, COPS7B, DCUN1D1, SUMO1, DCTN1, CUL3, COPS8, PSMA6, PSMD4, COPS3, NRCAM, PSMC2, PSMA1, PODXL, STARD3, PSMC1, FBXL4, DCTN2, PSMC3, PPIF, PTPRZ1, DYNC1I2, UBE2I, PSMD2, PRKCE, PAFAH1B1, PSMD13, FBXW7, TSPO, VDAC1, ELOC, RANBP2, PSMD6, CUL1, COPS5, RNF7, SLC25A31, PSMB7, PSMA8, COPS4, FBXW11, NEURL1, CUL4B, DCTN3, SUMO3, DCUN1D2, PSMD3, DYNC1I1, GGNBP2, RANGAP1, CNTNAP1, STAR, BTRC, PSMA4, PSMC5, DYNC1H1, PSMB1, SUMO2, PSMA7, PSMB6, PSMB4, CNTN1, PSMA3, COPS2, MAPRE1, PSMA2, NFASC, SKP2, TOMM20, ACTR1A, PSMD8, POMP, SLC25A4, NEDD8, COPS7A, SLC25A6, PSMC6, PSMD12, PSMB3

Column: fmicb-11-597893.nxml--Gene
Caption: PPI network. In the present study, the potential binding partners of the CSFV p7 (**Table 2**)  Potential binding partners of the CSFV p7 proteinMAPRE1VDAC1POMPPIAS1COPS2CNTN1GGNBP2
Genes (7): PIAS1, POMP, VDAC1, MAPRE1, CNTN1, GGNBP2, COPS2
